Paper: PMC7473858
Gene lists read by software from the paper's tables and supplementary files (Rummagene). Names were converted to human gene symbols, whatever the organism studied; row order is not kept.

Column: 41598_2020_Article_71346.nxml--Gene_name; 41598_2020_Article_71346.nxml--Gene_symbol
Caption: We found the reliable score (> 80) of oral cancer-specific miRNAs. Mainly miRNAs including hsa-miR-478**6**  Prediction of gene specific MiRNA-targets associated with oral cancerCYP1A1CYP1B1C7ADCY2SERPINB5ANAPC13
Genes (6): ANAPC13, CYP1B1, CYP1A1, SERPINB5, C7, ADCY2
